Paper: PMC10613704
Gene lists read by software from the paper's tables and supplementary files (Rummagene). Names were converted to human gene symbols, whatever the organism studied; row order is not kept.

Column: DataSheet_1.docx-0-Antibody
Caption: were analyzed by multiparametric flow cytometry using a panel of commercially available antibodies ( **Supplementary Tables 1**)  Click here for additional data file
Genes (11): CD226, CD69, CD8A, CD96, KLRC1, KLRC2, KLRF1, KLRK1, NCAM1, NCR3, TIGIT
